Gene lists read by software from the paper's tables and supplementary files (Rummagene). Names were converted to human gene symbols, whatever the organism studied; row order is not kept.

Genes (31): ADAMTSL4 TRMT2A DST CXCL5 ADGRB2 CD86 CD14 PABPC3 C4BPA HEXB STAM2 CCL22 FCN1 HLA-DPA1 A2M RPL12 NRM HLA-DQA2 ADAM19 DUSP6 LYZ UQCR11 CCR2 NFIC UCKL1 LHB PTMA ABCA7 CD74 SMIM8 CXCL8
Column: pone.0086306.pdf-2-iDC_piDC

Genes (40): CHIA HEXB LAMP3 ABCA7 A2M EHBP1L1 ZNF787 ADAMTSL4 CXCL8 TTLL9 FCN1 CD74 PNPLA7 PCGF3 PABPC3 RPS21 CD14 CD83 TRMT2A LRRC19 CD86 NRM LYZ CXCL5 TWF2 UCKL1 PTGER1 PCGF1 HLA-DPA1 B2M UQCR11 ADGRB2 POU2F2 RPL12 CCL22 NFIC DUSP6 HLA-DQA2 DST STAM2
Column: pone.0086306.pdf-2-mDC_piDC

Genes (50): HLA-DPA1 CD48 ADORA2A ATP5PD TMEM9B UCKL1 ADAMTSL4 AREL1 ATP2B1 VASP FCER2 EEF1A1 DEPDC1B CCL18 CYBB STAM2 IFITM3 YWHAG VPS50 LAMP1 FOXP1 FABP5 MYEOV CAPN2 CD93 EHD1 NCKAP5L PPBP ARFRP1 SDF2L1 IL1R2 NDNF RLIM FOXE3 MRC1 LYZ CCL22 S100A9 PLSCR1 PDE6C BCL2A1 NFKBIA TXNDC16 NAMPT FCN2 HEG1 OLR1 ELAVL4 LTA4H FCN1
Column: pone.0086306.s001.xls-Table_S1-Unnamed_1
Caption: Table S1 and Table S2 in **File S1**  Contents include: Table S1. Significant genes in mDC induced by CD40L/TNFα compared with piDC. Table S2. Significant genes in mDC induced by cytokine cocktail compared with piDC. Table S3. Bioinformation of novel genes. (XLS)  Click here for additional data file

Genes (98): DUSP6 CHEK2 ELAVL4 CD180 CD83 CASQ1 ADAMTSL4 PFKFB3 SRGN FSCN1 CCL17 CD53 MRC1 PIK3R2 CCL18 GPR183 VASP CCL22 S100A9 RAB17 CLIC1 FCER2 NDUFS2 TXN TRIB3 ACTB BIRC3 HLA-DQA2 GAREM1 PPBP MICALL1 B2M CYBB NMUR2 MS4A4A RCE1 SLC7A1 RAC2 HEG1 DUSP1 UCKL1 ARHGDIB TFPT ALDH2 FOXE3 SAMSN1 IFIT1 PICALM CDKN1A GABRD SSBP2 LIPA PRKAG1 TXNDC16 NRM NFKBIA SNX12 EHD1 DNAH3 SDF2L1 PLOD2 CD74 SIN3B ZDHHC13 ABCA7 ID2 IDH1 SNX19 TNFAIP2 CCL23 SERPINA1 F13A1 ANXA5 HLA-DRB1 SCAP MMRN1 FCER1G SMYD2 RNMT NAMPT LYZ PCNX1 RAD23A YWHAG FOXP1 VPS50 PTPN6 C5AR1 ARHGAP5 HLA-DMB UBA5 PYCARD CST3 RAB29 SLC6A13 EEF1A1 SGK1 STAM2
Column: pone.0086306.s001.xls-Table_S2-Unnamed_1

Paper: PMC3903525
